Gene lists read by software from the paper's tables and supplementary files (Rummagene). Names were converted to human gene symbols, whatever the organism studied; row order is not kept.

Genes (13): TNFSF13B WNT4 TBP RARRES1 CYP26B1 HSD17B2 IRF8 IDO1 PLAAT4 RARB IGFBP3 IGFBP6 PSMB9
Column: 13048_2015_Article_179.pdf-2-Gene_ID

Paper: PMC4521362
